Paper: PMC12098607
Source: Rummagene, which extracts columns of genes from supplementary tables. Genes are given as human symbols even where the study used another organism, and not in the table's order.

Column: fimmu-16-1554203.nxml-Table_1-Node2
Genes (6): CTLA4, NCAM1, NT5E, PDCD1, TPSB2, XBP1

Column: DataSheet1.docx-0-Antibody
Genes (8): CD163, CD274, CD34, CD68, ERG, PECAM1, SLC2A1, SMN1

Column: DataSheet1.docx-7-Hugo_Symbol
Genes (27): APC, AR, BRAF, CANT1, CNTNAP2, CSMD3, CTNNA2, DHX9, FAT1, MAML2, MET, MNX1, MSH2, MYH14, NCOA2, PBRM1, PCSK5, POLE, PSIP1, PTPRT, RABEP1, RB1, SRGAP3, TJP2, TNFAIP3, TSC1, ZFHX3

Column: DataSheet1.docx-8-Hugo_Symbol
Genes (9): CHD3, CHD7, ERBB4, HIP1, KAT6B, NIPBL, PRKCB, RUNX1T1, SPEG

Column: DataSheet1.docx-9-Gene_symbol
Genes (16): AR, ATP8A1, CASP1, CSNK1G3, DDR1, DEK, GABRQ, HCAR2, IGSF10, MMP14, MTAP, NDUFS6, PPP1R13L, PRKCB, PRKCQ, RUNX1T1
